Source: Rummagene, which extracts columns of genes from supplementary tables. Genes are given as human symbols even where the study used another organism, and not in the table's order.

Genes (9): ATM, FLCN, MSH3, PDGFRA, PIEZO1, PIK3CA, PMS2, POLE, RNF43
Column: wjg-32-1-110043.nxml-Table_5-VUS_genes

Paper: PMC12809144
